Source: Rummagene, which extracts columns of genes from supplementary tables. Genes are given as human symbols even where the study used another organism, and not in the table's order.

Genes (18): ADD1, ATP5IF1, BTD, CRKL, DTD1, FLT3LG, GLOD4, GNPDA2, GPI, GSR, HGF, LHPP, MDH1, MMP10, NRGN, SCRN1, SPART, TBCA
Column: ALZ-21-e70509.nxml-TABLE_2-Unnamed_0

Genes (724): A1BG, ABO, ACE, ACHE, ACP1, ACRV1, ACTN4, ACYP1, ADA, ADAM12, ADAM23, ADAMTS1, ADAMTS4, ADD1, ADGRD1, ADGRE2, ADH1B, AFAP1, AFM, AGER, AGRN, AGRP, AGT, AHSG, AKAP12, AKR7L, ALDH3A1, ALPI, AMBN, AMN, AMOT, ANGPT1, ANGPTL2, ANGPTL4, ANKMY2, ANXA1, ANXA11, AOC1, APCS, APOA1, APOA2, APOA4, APOB, APOC1, APOD, APOE, APOF, APOL1, APPL2, ARHGAP45, ARHGEF12, ARNT, ARTN, ASGR2, ATP5IF1, ATRN, AXIN1, B2M, B4GALT1, BABAM1, BACH1, BAG4, BANK1, BCHE, BCL2L15, BCR, BLNK, BMP10, BMPER, BNIP3L, BSG, BTD, BTN2A1, BTN3A2, C1QA, C1QL2, C1QTNF5, C1QTNF9, C1R, C1RL, C1S, C1orf56, C3, C5, C6orf58, C7, C8B, C9, CA8, CACYBP, CASP2, CASP9, CAT, CCL11, CCL13, CCL17, CCL20, CCL21, CCL22, CCL23, CCL24, CCL25, CCL26, CCL28, CCL3, CCL4, CCL7, CCN2, CCNE1, CD160, CD200, CD200R1, CD22, CD226, CD244, CD276, CD300A, CD36, CD3G, CD4, CD40, CD40LG, CD48, CD58, CD5L, CD6, CD7, CD70, CD72, CD79B, CD83, CD84, CDON, CDSN, CEACAM21, CEBPA, CELSR2, CEMIP2, CEP164, CFB, CFD, CFH, CFHR2, CFHR4, CFHR5, CFI, CFP, CHAD, CHRDL1, CKAP4, CLEC12A, CLEC3B, CLEC4A, CLEC4C, CLEC4D, CLEC4G, CLEC7A, CLIP2, CLSTN2, CLU, CNTNAP2, COL5A1, COL9A1, COLEC12, CPA4, CPB2, CPOX, CR1, CRELD1, CRELD2, CRHBP, CRIM1, CRISP3, CRKL, CRLF1, CSF1, CSF1R, CSF2RB, CSF3, CSF3R, CSH1, CSNK1D, CST1, CST7, CTBS, CTRC, CTSC, CTSE, CTSO, CXADR, CXCL1, CXCL10, CXCL12, CXCL14, CXCL17, CXCL3, CXCL6, CXCL8, CXCL9, DAAM1, DAG1, DAND5, DAPK2, DAPP1, DBH, DBN1, DBNL, DCTD, DDI2, DDX39A, DDX4, DECR1, DENR, DFFA, DGKA, DGKZ, DIPK2B, DNAJA2, DNAJB2, DNAJB6, DNER, DNPH1, DPP10, DTD1, ECM1, EDAR, EDNRB, EGF, EGLN1, EIF4E, EIF4G1, EIF5A, ENAH, ENPP5, ENPP7, EPCAM, EPHA1, EPHA4, EPO, ERBB3, ERMAP, ERP29, ESM1, ESR1, EVI5, F10, F11, F12, F13B, F2, F2R, FABP1, FABP9, FASLG, FCAR, FCN1, FCRL2, FCRL3, FCRL6, FGA, FGF12, FGF16, FGF19, FGF2, FGF20, FGF5, FGF6, FGFR4, FGL1, FIS1, FKBP1B, FLT3LG, FN1, FOLH1, FOXJ3, FOXO1, FST, FSTL3, FXYD5, GAD2, GAL, GALNT3, GAPDH, GBP2, GC, GCHFR, GHR, GIMAP7, GIPR, GIT1, GLA, GLI2, GLOD4, GLRX5, GMPR, GMPR2, GNPDA2, GOPC, GP5, GPI, GSN, GSR, GZMA, GZMB, HCLS1, HDAC8, HEG1, HEXIM1, HGF, HGFAC, HIF1A, HLA-DRA, HLA-E, HMCN2, HPCAL1, HRG, HS6ST2, HSD11B1, HSPA1A, ICA1, ICAM4, IDO1, IDS, IFNG, IFNGR1, IFNLR1, IGFL4, IKBKG, IL10, IL10RA, IL10RB, IL11, IL12B, IL12RB1, IL12RB2, IL13, IL15, IL15RA, IL16, IL17A, IL17C, IL17D, IL17F, IL17RB, IL18, IL18R1, IL1A, IL1B, IL1R2, IL1RN, IL2, IL20, IL20RA, IL20RB, IL21R, IL22RA1, IL24, IL2RB, IL31, IL31RA, IL32, IL33, IL36A, IL36G, IL36R, IL3RA, IL4, IL4R, IL5, IL5RA, IL6, IL7, INHBB, INSR, IRAK1, IRAK4, ISM1, ITGA11, ITGA2, ITGA6, ITGAL, ITGB6, ITIH1, ITIH4, ITM2A, JAM3, JCHAIN, JUN, KDM3A, KLK7, KLKB1, KLRB1, KLRD1, KLRF1, KRT19, KYNU, LAIR1, LAMA4, LAMP3, LAP3, LAT, LATS1, LCAT, LGALS3BP, LGALS4, LGALS9, LGMN, LHPP, LIFR, LILRB4, LMOD1, LPA, LRG1, LRIG3, LRRN1, LSP1, LTA, LTBR, LTO1, LY6D, LY75, LY9, LYVE1, LZTFL1, MANF, MAP2K6, MAPK9, MARS1, MATN2, MBL2, MCEMP1, MDH1, MEGF10, MEPE, MERTK, METAP1D, MFAP4, MGMT, MILR1, MKI67, MLN, MMP1, MMP10, MOCS2, MPIG6B, MRC1, MRPS16, MST1, MTDH, MVK, MXRA8, MYO9B, MYOM3, MZB1, NAGA, NAGPA, NBN, NCF2, NCK2, NCLN, NCR1, NDUFA5, NECTIN1, NEDD4L, NEDD9, NELL2, NEXN, NFASC, NFAT5, NFATC1, NFATC3, NHERF1, NHLRC3, NME1, NME3, NPHS1, NPHS2, NPPC, NRGN, NRTN, NT5C3A, NTF3, NUB1, NUDC, NUMB, NXPH3, OLFM4, OMD, ORM1, OSCAR, OSM, PADI2, PALLD, PAPPA, PARP1, PAXX, PCBD1, PCDH1, PDE5A, PDGFB, PDIA3, PDLIM7, PDZK1, PENK, PEPD, PER3, PF4, PGA4, PGF, PGLYRP2, PGR, PHYKPL, PI16, PIK3AP1, PIKFYVE, PINLYP, PKLR, PLA2G4A, PLAUR, PLCB1, PLG, PLXNA4, PNLIP, PNLIPRP2, PNPT1, POF1B, POLR2A, PON1, PON3, PPBP, PPL, PPM1B, PPP1R9B, PRDX2, PRDX3, PRDX5, PREB, PRELP, PRKAB1, PRKCQ, PRKG1, PROK1, PROS1, PRR4, PRR5, PRSS22, PRSS8, PSIP1, PSMG3, PSMG4, PSPN, PSTPIP2, PTGES2, PTH1R, PTP4A3, PTPN6, PTPN9, PTPRM, PTRHD1, PTX3, PZP, QSOX1, RAB37, RAB6A, RABEP1, RABGAP1L, RALB, RAP1A, RBPMS, REG4, RELB, REPS1, RGS8, RICTOR, RIDA, RLN2, RNASE1, RNASE4, RNASE6, RNF168, RNF31, ROBO1, RPA2, S100A13, SAA4, SAMD9L, SCG3, SCGB1A1, SCGB3A1, SCGB3A2, SCGN, SCRIB, SCRN1, SDK2, SELENOP, SELL, SELPLG, SEMA3G, SEMA6C, SERPINA1, SERPINA3, SERPINA4, SERPINA5, SERPINA6, SERPINA7, SERPINB8, SERPINC1, SERPIND1, SERPINF1, SERPINF2, SERPING1, SERPINI1, SFRP4, SH2D1A, SHBG, SHH, SHMT1, SIGLEC1, SIGLEC10, SIRPB1, SIRT1, SIT1, SKAP2, SLAMF1, SLAMF7, SLC39A5, SLITRK1, SMOC2, SMPD3, SMPDL3A, SNCA, SNX15, SOD3, SPART, SPINK2, SPINK4, SPINT2, SPON1, SPRED2, SPRY2, SRPK2, SSBP1, ST13, ST8SIA1, STAT2, STX5, STX7, STX8, SULT2A1, SUMF1, SUSD5, SYAP1, TANK, TBC1D5, TBCA, TCN1, TERF1, TF, TFF2, TGFA, TGFB1, TGFBR1, TGOLN2, THSD1, TIMP3, TIPE2, TLR1, TLR3, TLR4, TNF, TNFAIP8, TNFRSF11A, TNFRSF11B, TNFRSF13B, TNFRSF13C, TNFRSF14, TNFRSF17, TNFRSF4, TNFSF10, TNFSF11, TNFSF12, TNFSF13, TNFSF9, TOP2B, TP53BP1, TP53I3, TPD52L2, TPP1, TPSAB1, TPSG1, TPT1, TRAF2, TRAF3, TREM2, TREML1, TRIM21, TRIM5, TSC1, TSPYL1, TTR, TXN, TYRP1, UBE2Z, UBXN1, UNC5D, UROD, VAMP8, VASH1, VASP, VEGFA, VEGFB, VEGFD, VNN1, VTI1A, WAS, WASL, WFIKKN2, WNT9A, XIAP, YTHDF3, YWHAQ, YY1, ZBP1, ZNF174
Column: ALZ-21-e70509-s002.xlsx-YOAD-Protein; ALZ-21-e70509-s002.xlsx-LOAD-Protein; ALZ-21-e70509-s002.xlsx-HC-Protein

Genes (731): A1BG, ABO, ACE, ACHE, ACP1, ACRV1, ACTN4, ACYP1, ADA, ADAM12, ADAM23, ADAMTS1, ADAMTS4, ADD1, ADGRD1, ADGRE2, ADH1B, ADIPOQ, AFAP1, AFM, AGER, AGRN, AGRP, AGT, AHSG, AKAP12, AKR7L, ALDH3A1, ALPI, AMBN, AMN, AMOT, ANGPT1, ANGPTL2, ANGPTL4, ANKMY2, ANXA1, ANXA11, AOC1, APCS, APOA1, APOA2, APOA4, APOB, APOC1, APOD, APOE, APOF, APOL1, APPL2, ARHGAP45, ARHGEF12, ARNT, ARTN, ASGR2, ATP5IF1, ATRN, AXIN1, B2M, B4GALT1, BABAM1, BACH1, BAG4, BANK1, BCHE, BCL2L11, BCL2L15, BCR, BID, BLNK, BMP10, BMPER, BNIP3L, BSG, BTD, BTN2A1, BTN3A2, C1QA, C1QL2, C1QTNF5, C1QTNF9, C1R, C1RL, C1S, C1orf56, C3, C5, C6orf58, C7, C8B, C9, CA8, CACYBP, CASP2, CASP9, CAT, CCL11, CCL13, CCL17, CCL20, CCL21, CCL22, CCL23, CCL24, CCL25, CCL26, CCL28, CCL3, CCL4, CCL7, CCN2, CCNE1, CD160, CD200, CD200R1, CD22, CD226, CD244, CD276, CD300A, CD36, CD3G, CD4, CD40, CD40LG, CD48, CD58, CD5L, CD6, CD7, CD70, CD72, CD79B, CD83, CD84, CDON, CDSN, CEACAM21, CEBPA, CELSR2, CEMIP2, CEP164, CFB, CFD, CFH, CFHR2, CFHR4, CFHR5, CFI, CFP, CHAD, CHRDL1, CKAP4, CLEC12A, CLEC3B, CLEC4A, CLEC4C, CLEC4D, CLEC4G, CLEC7A, CLIP2, CLSTN2, CLU, CNTNAP2, COL5A1, COL9A1, COLEC12, CPA4, CPB2, CPOX, CR1, CRELD1, CRELD2, CRHBP, CRIM1, CRISP3, CRKL, CRLF1, CSF1, CSF1R, CSF2RB, CSF3, CSF3R, CSH1, CSNK1D, CST1, CST7, CTBS, CTRC, CTSC, CTSE, CTSO, CXADR, CXCL1, CXCL10, CXCL12, CXCL14, CXCL17, CXCL3, CXCL6, CXCL8, CXCL9, DAAM1, DAG1, DAND5, DAPK2, DAPP1, DBH, DBN1, DBNL, DCTD, DDI2, DDX39A, DDX4, DECR1, DENR, DFFA, DGKA, DGKZ, DIPK2B, DNAJA2, DNAJB2, DNAJB6, DNER, DNPH1, DPP10, DTD1, ECM1, EDAR, EDNRB, EGF, EGLN1, EIF4E, EIF4G1, EIF5A, ENAH, ENPP5, ENPP7, EP300, EPCAM, EPHA1, EPHA4, EPO, ERBB3, ERMAP, ERP29, ESM1, ESR1, EVI5, F10, F11, F12, F13B, F2, F2R, FABP1, FABP9, FASLG, FCAR, FCN1, FCRL2, FCRL3, FCRL6, FGA, FGF12, FGF16, FGF19, FGF2, FGF20, FGF3, FGF5, FGF6, FGFR4, FGL1, FIS1, FKBP1B, FLT3LG, FN1, FOLH1, FOXJ3, FOXO1, FST, FSTL3, FUOM, FXYD5, GAD2, GAL, GALNT3, GAPDH, GBP2, GC, GCHFR, GHR, GIMAP7, GIPR, GIT1, GLA, GLI2, GLOD4, GLRX5, GMPR, GMPR2, GNPDA2, GOPC, GP5, GPI, GSN, GSR, GZMA, GZMB, HCLS1, HDAC8, HEG1, HEXIM1, HGF, HGFAC, HIF1A, HLA-DRA, HLA-E, HMCN2, HPCAL1, HRG, HS6ST2, HSD11B1, HSPA1A, ICA1, ICAM4, IDO1, IDS, IFNG, IFNGR1, IFNLR1, IGFL4, IKBKG, IL10, IL10RA, IL10RB, IL11, IL12B, IL12RB1, IL12RB2, IL13, IL15, IL15RA, IL16, IL17A, IL17C, IL17D, IL17F, IL17RB, IL18, IL18R1, IL1A, IL1B, IL1R2, IL1RN, IL2, IL20, IL20RA, IL20RB, IL21R, IL22RA1, IL24, IL2RB, IL31, IL31RA, IL32, IL33, IL36A, IL36G, IL36R, IL3RA, IL4, IL4R, IL5, IL5RA, IL6, IL7, INHBB, INSR, IRAK1, IRAK4, ISM1, ITGA11, ITGA2, ITGA6, ITGAL, ITGB6, ITIH1, ITIH4, ITM2A, JAM3, JCHAIN, JUN, KDM3A, KLK7, KLKB1, KLRB1, KLRD1, KLRF1, KRT19, KYNU, LAIR1, LAMA4, LAMP3, LAP3, LAT, LATS1, LCAT, LGALS3BP, LGALS4, LGALS9, LGMN, LHPP, LIFR, LILRB4, LMOD1, LPA, LRG1, LRIG3, LRRN1, LSP1, LTA, LTBR, LTO1, LY6D, LY75, LY9, LYVE1, LZTFL1, MANF, MAP2K6, MAPK9, MARS1, MATN2, MBL2, MCEMP1, MDH1, MEGF10, MEPE, MERTK, METAP1D, MFAP4, MGLL, MGMT, MILR1, MKI67, MLN, MMP1, MMP10, MOCS2, MPIG6B, MRC1, MRPS16, MST1, MTDH, MVK, MXRA8, MYO9B, MYOM3, MZB1, NAGA, NAGPA, NBN, NCF2, NCK2, NCLN, NCR1, NDUFA5, NECTIN1, NEDD4L, NEDD9, NELL2, NEXN, NFASC, NFAT5, NFATC1, NFATC3, NHERF1, NHLRC3, NME1, NME3, NPHS1, NPHS2, NPPC, NRGN, NRTN, NT5C3A, NTF3, NUB1, NUDC, NUMB, NXPH3, OLFM4, OMD, ORM1, OSCAR, OSM, PADI2, PALLD, PAPPA, PARP1, PAXX, PCBD1, PCDH1, PDE5A, PDGFB, PDIA3, PDLIM7, PDZK1, PENK, PEPD, PER3, PF4, PGA4, PGF, PGLYRP2, PGR, PHYKPL, PI16, PIK3AP1, PIKFYVE, PINLYP, PKLR, PLA2G4A, PLAUR, PLCB1, PLG, PLXNA4, PNLIP, PNLIPRP2, PNPT1, POF1B, POLR2A, PON1, PON3, PPBP, PPL, PPM1B, PPP1R9B, PRDX2, PRDX3, PRDX5, PREB, PRELP, PRKAB1, PRKCQ, PRKG1, PROK1, PROS1, PRR4, PRR5, PRSS22, PRSS8, PSIP1, PSMG3, PSMG4, PSPN, PSTPIP2, PTGES2, PTH1R, PTP4A3, PTPN6, PTPN9, PTPRM, PTRHD1, PTX3, PZP, QSOX1, RAB37, RAB6A, RABEP1, RABGAP1L, RALB, RAP1A, RBPMS, REG4, RELB, REPS1, RGS8, RICTOR, RIDA, RLN2, RNASE1, RNASE4, RNASE6, RNF168, RNF31, ROBO1, RPA2, S100A13, SAA4, SAMD9L, SCG3, SCGB1A1, SCGB3A1, SCGB3A2, SCGN, SCRIB, SCRN1, SDK2, SELENOP, SELL, SELPLG, SEMA3G, SEMA6C, SERPINA1, SERPINA3, SERPINA4, SERPINA5, SERPINA6, SERPINA7, SERPINB8, SERPINC1, SERPIND1, SERPINF1, SERPINF2, SERPING1, SERPINI1, SFRP4, SH2D1A, SHBG, SHH, SHMT1, SIGLEC1, SIGLEC10, SIRPB1, SIRT1, SIT1, SKAP2, SLAMF1, SLAMF7, SLC39A5, SLITRK1, SMOC2, SMPD3, SMPDL3A, SNCA, SNX15, SOD3, SPART, SPINK2, SPINK4, SPINT2, SPON1, SPRED2, SPRY2, SRPK2, SSBP1, ST13, ST8SIA1, STAT2, STX5, STX7, STX8, SULT2A1, SUMF1, SUSD5, SYAP1, TANK, TBC1D5, TBCA, TCN1, TERF1, TF, TFF2, TGFA, TGFB1, TGFBR1, TGOLN2, THSD1, TIMP3, TIPE2, TLR1, TLR3, TLR4, TNF, TNFAIP8, TNFRSF11A, TNFRSF11B, TNFRSF13B, TNFRSF13C, TNFRSF14, TNFRSF17, TNFRSF4, TNFSF10, TNFSF11, TNFSF12, TNFSF13, TNFSF9, TOP2B, TP53BP1, TP53I3, TPD52L2, TPP1, TPSAB1, TPSG1, TPT1, TRAF2, TRAF3, TREM2, TREML1, TRIM21, TRIM5, TSC1, TSPYL1, TTR, TXN, TYRP1, UBE2Z, UBXN1, UNC5D, UROD, VAMP8, VASH1, VASP, VEGFA, VEGFB, VEGFD, VNN1, VTI1A, WAS, WASL, WFIKKN2, WNT9A, XIAP, YTHDF3, YWHAQ, YY1, ZBP1, ZNF174
Column: ALZ-21-e70509-s003.xlsx-Sheet1-Protein

Paper: PMC12290490
